Paper: PMC11620036 (part 1 of 2)
Gene lists read by software from the paper's tables and supplementary files (Rummagene). Names were converted to human gene symbols, whatever the organism studied; row order is not kept.

Column: mmc1.xlsx-Endoplasmic_reticulum-associate-ID
Genes (36): BAK1, BCAP31, CALR, CANX, CKAP4, DAD1, DDOST, ERN1, ERP29, GANAB, HSPA5, LMAN1, OSTC, P4HB, PDIA3, PDIA4, PDIA6, PRKCSH, RPN1, RPN2, SAR1A, SAR1B, SEC24D, SEC31A, SEC61A1, SEC63, SEL1L, SSR1, SSR3, STT3A, STT3B, SYVN1, TUSC3, UBE2G2, UBE2J2, WFS1

Column: mmc1.xlsx-Endoplasmic_reticulum-associate-ID_1; mmc1.xlsx-Sheet3-genename
Genes (36): BAK1, BCAP31, CALR, CANX, CKAP4, DAD1, DDOST, ERN1, ERP29, GANAB, HSPA5, LMAN1, NSFL1C, OSTC, P4HB, PDIA3, PDIA4, PDIA6, RPN1, RPN2, SAR1A, SAR1B, SEC24D, SEC31A, SEC61A1, SEC63, SEL1L, SSR1, SSR3, STT3A, STT3B, TUSC3, UBE2D1, UBE2G1, UBE2G2, WFS1

Column: mmc1.xlsx-intersection-12-72gene_name; mmc1.xlsx-Sheet3-Unnamed_7; mmc1.xlsx-Sheet3-Unnamed_14
Genes (755): A2M, AACS, AAMP, AARSD1, ABCB10, ABHD12, ABITRAM, ABRACL, ACAA2, ACAD9, ACIN1, ACO2, ACOT13, ACSL3, ACSL4, ACTB, ACTN4, ADAM10, ADAM9, ADARB1, ADI1, ADK, AGAP3, AGPAT3, AHCTF1, AIFM1, AIFM2, ALB, ALDH1A2, ALDH2, ALDH3A1, ALDH3A2, ALDH4A1, ALDH7A1, ALG5, ALYREF, ANP32A, ANP32B, ANXA1, ANXA3, ANXA4, ANXA6, ANXA8, APAF1, APEH, APMAP, APOB, APRT, ARG1, ARHGDIB, ARHGEF10, ARL1, ARL4C, ASAP2, ASCC1, ASL, ASPH, ATAD1, ATAD3A, ATL2, ATL3, ATP10A, ATP13A1, ATP1A1, ATP2A2, ATP2A3, ATP5F1A, ATP5F1B, ATP6AP1, ATP6AP2, ATP6V1E1, ATXN10, AUH, BAIAP2, BAK1, BAZ1B, BCAP31, BCS1L, BDH1, BIN1, BMP1, BNIP3L, BPNT2, BSDC1, BSG, BTF3, C12orf57, C3, CADM1, CALD1, CALM1, CALR, CALU, CANX, CARHSP1, CASC3, CAV1, CAVIN1, CBFB, CBR1, CBR3, CBX1, CBX3, CBX5, CCDC186, CCDC47, CCDC86, CCN1, CCN2, CDC26, CDCA3, CDS2, CDV3, CDYL, CENPE, CERS2, CERS6, CFAP36, CHAF1A, CHCHD6, CHMP2A, CHMP4B, CHST11, CHTOP, CIRBP, CISD2, CKAP4, CLIC4, CLPP, CLPTM1, CLPTM1L, CLTA, CLU, CMSS1, CNBP, CNPY2, COA7, COG6, COL4A1, COL4A2, COL5A1, COL7A1, COPZ2, COQ9, COX15, COX5A, COX5B, COX6B1, CPD, CPNE3, CRK, CS, CSTF2, CTNNB1, CTSC, CWC15, CYB5A, CYB5R3, CYC1, CYCS, D2HGDH, DAB2, DAD1, DARS2, DBI, DBN1, DCTN3, DDA1, DDOST, DDX39B, DEK, DENR, DERA, DGKH, DHFR, DHRS1, DHX37, DICER1, DLAT, DLD, DNAJC25, DNMT3A, DNTTIP2, DPM1, DPY19L1, DPYSL2, DPYSL3, DR1, DST, DUSP9, ECHDC1, EEF1B2, EEF1D, EEF1G, EEPD1, EFHD2, EGFR, EIF1, EIF1AD, EIF2B3, EIF3G, EIF4B, EIF4H, EMC1, EMC4, EMC7, EMD, EML3, ENO3, EPHA2, EPHX1, EPN2, EPRS1, ERH, ERLIN1, ERMP1, ERN1, ERP29, ESYT2, ETFA, ETFB, ETHE1, EYA3, F2, F5, FABP4, FADS3, FAF2, FAM114A1, FAM162A, FAM3C, FAR1, FASTKD4, FBLN1, FBXW8, FDX1, FEM1C, FHL3, FIS1, FKBP11, FKBP2, FKBP3, FLNC, FN1, FNDC3B, FOSL2, FUNDC2, GABARAPL2, GALK1, GALK2, GALNT1, GALNT2, GALNT7, GAN, GANAB, GBA1, GCDH, GDI1, GGA2, GJA1, GLCE, GLG1, GLUD1, GLUL, GMDS, GMPPA, GNAQ, GNB2, GNE, GNG5, GNS, GOLT1B, GORASP2, GOT1, GPD2, GPX1, GRAMD1A, GRB10, GSTA3, GSTM2, GSTM3, GSTM4, GTF2A1, GTF2F1, GTF3C5, GTPBP2, GUK1, H1-0, H1-5, H2AC21, H2AZ2, H3-3A, H3C11, H4C8, HACD3, HACL2, HADHA, HAGH, HDAC5, HDGF, HDGFL2, HDGFL3, HINT1, HIP1R, HM13, HMGA2, HMGCS1, HMOX2, HNRNPUL2, HPF1, HS2ST1, HSD17B7, HSD17B8, HSPA5, HSPD1, IDH2, IDH3G, IDI1, IFRD1, IMPDH2, INPP1, IQSEC1, IREB2, ITGA5, ITGA7, ITGB1, ITGB5, ITIH4, ITPR1, ITPR3, IVNS1ABP, JARID2, JUND, JUP, KALRN, KATNA1, KDM2A, KDM5A, KIF15, KIF20A, KLHL22, KRI1, KRT1, KRT5, KRT78, LAMA5, LBR, LEMD3, LGALS1, LGALS3, LGALS3BP, LIN7C, LMAN1, LMAN2L, LMCD1, LMNA, LOXL2, LPCAT3, LPGAT1, LRRC8A, LRRC8D, LRRFIP1, LSS, LTV1, LYPLA2, MACROH2A2, MAP4K5, MAPK3, MAX, MBD2, MBNL1, MCFD2, MCL1, MCU, MDH1, MDH2, MED21, MESD, MID1, MIMS1, MINPP1, MIX23, MKI67, MMP13, MMP14, MPDU1, MPP1, MRPL16, MRPL21, MRPL22, MRPL58, MT-CO3, MTCH2, MTDH, MTPN, MYDGF, MYL12A, MYL12B, MYL6, MYO10, MYO1C, NAA38, NACA, NCAM1, NCF1, NDUFB7, NDUFS7, NEDD4, NEK7, NHERF1, NIBAN1, NIPSNAP2, NIPSNAP3B, NNT, NOL7, NPC1, NPM1, NQO1, NSDHL, NSFL1C, NTMT1, NUCLEOLIN, NUDC, NUDT3, NUFIP2, NUP188, NUP37, NUP62, NUTF2, OAT, OCIAD1, OPTN, OSBPL6, OSBPL8, OSMR, OSTC, OTUB1, P3H1, P4HB, PA2G4, PABPC1, PABPC4, PABPN1, PAK1, PALLD, PARK7, PARP3, PBDC1, PCBP4, PCCA, PCCB, PCNP, PCYOX1, PDAP1, PDCD10, PDCD6, PDIA3, PDIA4, PDIA6, PDSS2, PEBP1, PFDN5, PGRMC2, PGS1, PHAX, PHF3, PI4KB, PIAS1, PIGQ, PITHD1, PLEKHM2, PLK1, PLOD2, PLXNB2, PNPLA6, POFUT2, POLE2, POLR2D, POMGNT1, POMP, POR, POU2F1, PPAN, PPIA, PPIE, PPM1F, PPM1G, PPP1R14B, PPP1R7, PPP2CA, PPP3CA, PRDX1, PRDX2, PRDX3, PRKACB, PRKCA, PRMT1, PRUNE1, PSAP, PSMD10, PTK7, PTMA, PTPN11, PWP1, PYCR2, PYCR3, PYM1, RAB10, RAB13, RAB18, RAB1A, RAB2A, RAB31, RAB4A, RAB6A, RAB8B, RABL3, RAN, RANBP1, RAP1B, RASA1, RBBP7, RBM17, RBM8A, RBPMS, REEP5, RER1, RHOG, RHOT2, RIOK1, RNASEH2A, RNF126, RNH1, RNPS1, RPA3, RPE, RPF2, RPL13, RPL14, RPL15, RPL18, RPL23A, RPL27A, RPL28, RPL34, RPL35, RPL36, RPL4, RPL5, RPL6, RPL7A, RPL7L1, RPLP2, RPN1, RPN2, RPS12, RPS15, RPS15A, RPS20, RPS23, RPS27L, RPS5, RPS6KA4, RPS8, RRM1, RRM2, RRP7A, RRS1, RSF1, RTN3, RTN4, RWDD1, S100A10, S100A11, SACM1L, SAFB, SAR1A, SAR1B, SCAF1, SCAF11, SDF2L1, SEC11A, SEC22B, SEC24D, SEC31A, SEC61A1, SEC63, SEL1L, SELENOF, SEPTIN5, SERBP1, SERINC3, SERPINE1, SESTD1, SETD7, SGPL1, SH3BGR, SHMT2, SKP1, SLAIN2, SLC12A2, SLC1A4, SLC25A1, SLC25A10, SLC25A11, SLC25A22, SLC25A3, SLC25A37, SLC25A4, SLC25A5, SLC27A4, SLC75A1, SMAD3, SMARCC1, SMNDC1, SMPD4, SMTN, SNRPE, SNRPN, SNUPN, SOD1, SOD2, SPAG7, SPARC, SPCS3, SPRYD7, SPTAN1, SQLE, SQOR, SRM, SRPRA, SRPRB, SRRM1, SRSF1, SRSF2, SRSF3, SRSF4, SRSF5, SRSF9, SSNA1, SSR1, SSR3, ST13, STK38L, STRADA, STRN, STT3A, STT3B, STX5, STXBP1, SUB1, SUCLG1, SUMF2, SUMO2, SUMO3, SURF6, SYNE1, TAF2, TAGLN2, TAPBP, TBL2, TCEA1, TCP1, TES, TFR2, TFRC, TGM2, THBS1, THOC3, TIMM10, TIMM17A, TIMM23, TIMP2, TINAGL1, TLK2, TM9SF3, TM9SF4, TMCO1, TMED10, TMED2, TMED5, TMED7, TMED9, TMEM106B, TMEM165, TMEM245, TMEM43, TMPO, TMT1B, TMTC3, TMX1, TMX3, TMX4, TNRC6B, TOP2A, TOP2B, TOR1AIP1, TOR1AIP2, TPD52, TPI1, TPM1, TPM4, TRABD, TRIAP1, TRIM47, TSLIG3B, TSPAN6, TUBA1B, TUBB, TUBB2B, TUBB3, TUBGCP3, TUFM, TUSC3, TUT4, TXN, TXNDC9, TXNRD1, UBE2D1, UBE2E1, UBE2G1, UBE2G2, UBE2L3, UBL7, UBR1, UBR7, UCHL3, UHRF1, UNC119B, UPB1, UQCRC1, UQCRC2, UQCRH, UTP25, UTP3, VAPA, VDAC1, VDAC2, VDAC3, VIM, VKORC1L1, WBP11, WDR46, WFS1, WIPF1, YBX1, YBX3, YES1, YME1L1, YWHAE, YWHAG, ZCCHC3, ZCCHC8, ZMPSTE24, ZRANB2

Column: mmc1.xlsx-intersection-PPI_gene_name; mmc1.xlsx-Sheet1-Unnamed_6
Genes (104): ACOT13, ACP1, ACTB, ADSL, AKAP8, ARG1, ASF1A, ATP5MK, ATP6V1G1, ATXN10, AVL9, BLOC1S1, BRK1, CCN2, CDK5RAP3, CDSN, CHCHD3, CHERP, CIAO2B, CILP, CIP2A, CISD1, COQ8A, CORO1C, CPSF4, CRLF3, CSK, CTSD, CUL1, CXCL14, DAD1, DNAH8, DNHD1, DPH5, EEF1A2, ELOC, EMG1, ENOPH1, EPB41L2, ERH, EXOSC9, FARSB, FIP1L1, GGCT, GLRX5, GPX4, GTF2A1, GTF3C4, H1-0, HADH, HAL, HEATR9, HP1BP3, IQGAP3, KLC1, MAOA, MARCHF5, MED21, MRE11, MRPL43, MRPS14, MRPS16, MRPS23, MRRF, MTPN, MYL3, NCBP2, NDE1, OSBPL7, PCYOX1L, PDP2, PFDN1, PFN2, PGRMC2, PIK3R4, PKP1, PLAC8, PNPT1, PPIL1, PPP1R27, PRDX2, RBBP6, RBPMS, RPL10A, RPRD1B, S100A10, SDF2L1, SERPINH1, SGPL1, SMURF1, SRI, SRRM2, SYNJ2BP, TGFB1, TGM1, TIMM13, TMSB15A, TMX1, TPMT, TRMT5, TWNK, VASP, VRK1, WNK1

Column: mmc1.xlsx-intersection-Unnamed_3; mmc1.xlsx-intersection-Unnamed_4; mmc1.xlsx-intersection-Unnamed_7; mmc1.xlsx-17proteins-MyList; mmc1.xlsx-Sheet3-genename_1
Genes (17): ACOT13, ACTB, ARG1, ATXN10, DAD1, ERH, GTF2A1, H1-0, MED21, MTPN, PGRMC2, PRDX2, RBPMS, S100A10, SDF2L1, SGPL1, TMX1

Column: mmc1.xlsx-up_and_down-12h_GROUP; mmc1.xlsx-Sheet1-12h_GROUP
Genes (283): A2M, AACS, AARSD1, ACOT13, ACSL3, ACSL4, ACTB, ACTN4, ADAM10, ADARB1, ADI1, AGPAT3, ALB, ALYREF, ANXA8, APEH, APMAP, APOB, ARL4C, ATAD3A, ATP2A3, ATP6AP1, ATP6AP2, BAIAP2, BAK1, BAZ1B, BIN1, BMP1, BSDC1, BTF3, C3, CALM1, CALU, CARHSP1, CASC3, CAVIN1, CBR1, CBR3, CBX1, CBX3, CCN1, CDYL, CENPE, CERS2, CFAP36, CHMP2A, CHMP4B, CHST11, CIRBP, CLPTM1, CLTA, CMSS1, CNBP, CNPY2, COL4A1, COL5A1, COL7A1, COQ9, COX6B1, CPD, CRK, CTNNB1, CTSC, CWC15, CYCS, DAB2, DARS2, DBI, DBN1, DCTN3, DDA1, DEK, DENR, DICER1, DR1, EEF1B2, EEF1D, EFHD2, EGFR, EIF1AD, EIF4H, EPHX1, EPRS1, ERLIN1, ERP29, EYA3, F2, F5, FADS3, FASTKD4, FBLN1, FHL3, FKBP2, FKBP3, FN1, GABARAPL2, GALNT1, GALNT2, GALNT7, GAN, GCDH, GGA2, GJA1, GLUL, GORASP2, GRB10, GSTA3, GSTM3, GTF2A1, GTF3C5, GTPBP2, GUK1, H1-0, H1-5, H2AC21, H2AZ2, HADHA, HDAC5, HDGF, HDGFL2, HDGFL3, HMGA2, HMGCS1, HSD17B7, HSD17B8, IFRD1, IMPDH2, IREB2, ITGA5, ITIH4, JARID2, JUP, KDM2A, KRT1, KRT5, KRT78, LAMA5, LGALS1, LGALS3BP, LIN7C, LPCAT3, LRRFIP1, LYPLA2, MBD2, MCFD2, MCL1, MED21, MESD, MIMS1, MMP14, MRPL16, MTCH2, MYDGF, MYL12A, MYL6, MYO10, NAA38, NACA, NCF1, NDUFB7, NHERF1, NIPSNAP3B, NOL7, NPC1, NPM1, NQO1, NSDHL, NSFL1C, NUCLEOLIN, NUDT3, NUP188, NUP62, OSMR, P4HB, PABPC1, PABPC4, PABPN1, PARK7, PDAP1, PEBP1, PFDN5, PGS1, PIAS1, PIGQ, POLE2, POMP, POU2F1, PPIA, PPIE, PPP1R14B, PPP2CA, PRDX1, PSMD10, PTMA, PTPN11, PYCR3, PYM1, RAB13, RAB4A, RABL3, RANBP1, RBPMS, RER1, RNF126, RPL14, RPL23A, RPL34, RPL36, RPL5, RPLP2, RPS12, RPS15, RPS23, RPS27L, RRM1, RRM2, RRP7A, RTN3, SACM1L, SCAF1, SDF2L1, SEC24D, SEC61A1, SELENOF, SEPTIN5, SERBP1, SERINC3, SERPINE1, SESTD1, SH3BGR, SKP1, SLC25A1, SLC25A10, SLC25A3, SLC25A37, SLC25A5, SMAD3, SMTN, SNRPN, SOD2, SPRYD7, SPTAN1, SQLE, SRSF1, SRSF2, SRSF3, SRSF9, SSNA1, STK38L, STT3B, SUB1, SUMF2, SUMO2, TCEA1, TFRC, TIMM17A, TM9SF4, TMEM106B, TMX3, TOR1AIP2, TPD52, TPM1, TPM4, TSLIG3B, TSPAN6, TUBB2B, TUBB3, TUSC3, TXNRD1, UBE2G2, UBE2L3, UBL7, UCHL3, UQCRH, UTP25, VDAC1, VDAC3, VIM, VKORC1L1, WDR46, YBX1, YES1, YME1L1

Column: mmc1.xlsx-up_and_down-24h_GROUP; mmc1.xlsx-Sheet1-24h_GROUP
Genes (358): ABCB10, ABITRAM, ABRACL, ACAD9, ACOT13, ACSL4, ACTB, ACTN4, ADAM10, ADARB1, AGPAT3, AHCTF1, ANP32A, ANXA6, ANXA8, APMAP, APOB, APRT, ARL1, ARL4C, ASPH, ATAD3A, ATP13A1, ATP2A2, ATP2A3, ATP6AP1, ATP6AP2, BAIAP2, BAK1, BAZ1B, BDH1, BIN1, BMP1, BTF3, C3, CADM1, CALM1, CALU, CANX, CARHSP1, CAVIN1, CCN1, CDS2, CDV3, CENPE, CERS2, CERS6, CHCHD6, CHMP2A, CHMP4B, CHST11, CISD2, CKAP4, CLPTM1, CLPTM1L, CLTA, CMSS1, CNBP, COL4A1, COL5A1, COL7A1, COQ9, COX15, COX6B1, CPD, CRK, CTNNB1, CTSC, CYB5A, CYCS, DAB2, DAD1, DARS2, DBI, DCTN3, DDA1, DDOST, DHX37, DNAJC25, DNMT3A, DPY19L1, DR1, EEF1B2, EEF1D, EEPD1, EFHD2, EGFR, EIF1AD, EIF4H, EMC4, EMC7, EMD, EPHA2, EPHX1, ERLIN1, ERMP1, ERP29, ESYT2, F2, F5, FABP4, FADS3, FAR1, FBLN1, FBXW8, FDX1, FHL3, FIS1, FKBP11, FKBP2, FKBP3, FN1, FUNDC2, GALK1, GALNT1, GALNT2, GALNT7, GAN, GCDH, GGA2, GJA1, GLCE, GLUL, GMDS, GMPPA, GNE, GORASP2, GPD2, GPX1, GRAMD1A, GRB10, GTF3C5, GUK1, H1-0, H2AC21, H4C8, HDGF, HDGFL3, HINT1, HM13, HMGCS1, HPF1, HSD17B8, IDH3G, IFRD1, IMPDH2, IREB2, ITGB1, ITPR3, IVNS1ABP, JARID2, JUP, KATNA1, KDM2A, KDM5A, KLHL22, LAMA5, LBR, LEMD3, LGALS1, LGALS3BP, LMCD1, LPCAT3, LPGAT1, LRRC8D, LRRFIP1, LSS, MBNL1, MCFD2, MCL1, MID1, MIMS1, MIX23, MKI67, MMP13, MMP14, MRPL16, MRPL21, MRPL22, MRPL58, MTDH, MTPN, MYDGF, MYL12A, MYL6, MYO10, NAA38, NACA, NCF1, NDUFB7, NHERF1, NIPSNAP3B, NNT, NOL7, NPC1, NPM1, NSDHL, NSFL1C, NUCLEOLIN, NUDC, NUDT3, NUP188, NUP62, OCIAD1, OSBPL8, OSMR, OSTC, PA2G4, PABPC1, PABPN1, PALLD, PARK7, PCBP4, PCCA, PCYOX1, PDAP1, PDCD6, PDSS2, PEBP1, PFDN5, PHAX, PI4KB, PLK1, PNPLA6, POMP, POR, POU2F1, PPIA, PPP1R14B, PPP1R7, PPP2CA, PRKACB, PSAP, PSMD10, PTMA, PYCR3, PYM1, RAB13, RAB31, RAB4A, RAB8B, RABL3, RANBP1, RBPMS, RER1, RNASEH2A, RNF126, RNH1, RNPS1, RPE, RPL14, RPL23A, RPL27A, RPL36, RPL5, RPLP2, RPN1, RPN2, RPS12, RPS15, RPS23, RRM1, RTN3, RTN4, SACM1L, SCAF1, SEC11A, SEC22B, SEC24D, SEC61A1, SEL1L, SELENOF, SERPINE1, SESTD1, SGPL1, SH3BGR, SKP1, SLC25A1, SLC25A10, SLC25A3, SLC25A37, SLC25A5, SLC27A4, SMAD3, SMNDC1, SNRPE, SOD1, SOD2, SPARC, SPCS3, SPTAN1, SQLE, SRPRB, SRSF1, SRSF2, SRSF3, SRSF4, SSNA1, SSR1, ST13, STK38L, STT3A, STT3B, SUB1, SUMO2, SUMO3, TAF2, TBL2, TCEA1, TFR2, TFRC, TGM2, TIMM17A, TIMM23, TM9SF3, TMED2, TMED5, TMEM165, TMEM245, TMPO, TMTC3, TMX1, TMX3, TMX4, TOP2A, TOR1AIP1, TOR1AIP2, TPM1, TPM4, TRABD, TRIAP1, TSLIG3B, TSPAN6, TUBB2B, TUBB3, TUSC3, TUT4, TXN, TXNRD1, UBE2D1, UBE2G1, UBE2G2, UBE2L3, UBR1, UCHL3, UNC119B, UQCRH, VAPA, VDAC1, VDAC3, VIM, VKORC1L1, WDR46, YBX1, YES1, YME1L1, YWHAE, ZRANB2

Column: mmc1.xlsx-up_and_down-36h-GROUP; mmc1.xlsx-Sheet1-36h-GROUP
Genes (146): ABRACL, ACTN4, AGPAT3, AHCTF1, ALYREF, ANXA6, ANXA8, APOB, ASAP2, ATP2A2, ATP2A3, BMP1, CADM1, CANX, CHST11, CISD2, CKAP4, CLPTM1, CLPTM1L, CMSS1, COL4A1, COL4A2, COL5A1, COL7A1, CRK, CTNNB1, DCTN3, DDOST, DEK, DNAJC25, DNMT3A, DPY19L1, DPYSL3, DR1, DST, EEF1B2, EFHD2, EGFR, EMD, EPHA2, EPHX1, ERH, ESYT2, ETHE1, F5, FABP4, FADS3, FAM114A1, FBLN1, FKBP11, FN1, GALNT1, GALNT2, GAN, GJA1, GLCE, GLUL, H3-3A, H3C11, H4C8, HM13, IDH3G, IFRD1, INPP1, ITGA7, JARID2, JUP, KRT5, KRT78, LBR, LEMD3, LMCD1, LMNA, LOXL2, LPGAT1, LRRFIP1, MDH1, MID1, MMP13, MTDH, MYL12A, NCF1, NEK7, NPC1, NSDHL, NUCLEOLIN, NUP37, OSTC, PABPC1, PALLD, PCYOX1, PEBP1, POU2F1, PPIA, PPM1F, PPP2CA, PRKCA, RAB13, RAN, RANBP1, RER1, RPA3, RPL18, RPL27A, RPL5, RPLP2, RPN2, RPS12, RPS5, SAR1A, SEC11A, SEC61A1, SEL1L, SELENOF, SERPINE1, SGPL1, SH3BGR, SLC27A4, SMAD3, SPARC, SRPRB, SRSF3, SSNA1, SSR1, STK38L, STRADA, STT3A, STT3B, SUB1, SUMO2, TCP1, TGM2, TMED2, TMPO, TMTC3, TMX1, TMX3, TMX4, TOR1AIP2, TSLIG3B, TUBB, TUBB2B, TUT4, TXNRD1, VIM, VKORC1L1

Column: mmc1.xlsx-up_and_down-48h-GROUP; mmc1.xlsx-Sheet1-48h-GROUP
Genes (224): ABCB10, ABRACL, ACAD9, ACOT13, ACTB, ACTN4, ADARB1, AGPAT3, AHCTF1, ANXA6, ANXA8, APMAP, ARL1, ASAP2, ASPH, ATAD3A, ATP10A, ATP2A3, BAIAP2, BMP1, BNIP3L, BTF3, C3, CADM1, CALD1, CANX, CARHSP1, CAVIN1, CDS2, CERS6, CHCHD6, CHMP2A, CKAP4, CLPTM1, CLPTM1L, CMSS1, CNBP, COL4A2, COL5A1, COL7A1, COPZ2, CPD, DAB2, DAD1, DCTN3, DDOST, DDX39B, DGKH, DHRS1, DNAJC25, DPYSL3, DR1, EEF1D, EEPD1, EFHD2, EGFR, EMC4, EMD, EPHA2, EPHX1, EPRS1, ERH, ERMP1, ERN1, ERP29, ESYT2, F5, FABP4, FADS3, FBLN1, FIS1, FKBP11, FN1, FOSL2, GALK1, GALNT2, GALNT7, GAN, GCDH, GGA2, GJA1, GLCE, GORASP2, GPD2, GTF3C5, H2AC21, HINT1, HM13, HSD17B8, IDI1, ITGB1, LBR, LEMD3, LGALS1, LMAN2L, LMCD1, LOXL2, LPCAT3, MACROH2A2, MID1, MIX23, MMP13, MRPL58, MYDGF, MYL12A, NDUFS7, NEK7, NIPSNAP3B, NNT, NPM1, NSDHL, NTMT1, NUDT3, NUTF2, OCIAD1, OSBPL6, OSBPL8, OSMR, OSTC, PABPC1, PABPN1, PALLD, PCBP4, PCCA, PEBP1, PI4KB, PIAS1, PITHD1, PLEKHM2, PNPLA6, POMP, POU2F1, PPIA, PPM1F, PPP1R7, PPP2CA, PRKCA, PSMD10, PTK7, PYCR3, RAB13, RAB4A, RAB8B, RABL3, RANBP1, RBBP7, RER1, RNF126, RNH1, RNPS1, RPA3, RPL14, RPL18, RPL27A, RPL35, RPL36, RPL4, RPL5, RPL7A, RPN1, RPN2, RPS12, RPS15, RPS15A, RPS20, RPS8, RTN3, SACM1L, SEC11A, SEC22B, SEC61A1, SEC63, SEL1L, SERPINE1, SESTD1, SGPL1, SH3BGR, SLAIN2, SLC25A3, SLC27A4, SMAD3, SOD1, SOD2, SPARC, SPCS3, SRM, SRPRB, SRSF2, SRSF3, SSNA1, SSR1, SSR3, STK38L, STT3A, STT3B, SUCLG1, SUMO2, SYNE1, TCP1, TGM2, TMEM245, TMT1B, TMTC3, TMX1, TMX3, TMX4, TOR1AIP2, TPI1, TRABD, TSLIG3B, TUBA1B, TUBB2B, TUSC3, TXNRD1, UBE2G2, UBR1, UCHL3, UNC119B, UQCRH, VIM, VKORC1L1, YME1L1, YWHAE, YWHAG

Column: mmc1.xlsx-up_and_down-72h-GROUP; mmc1.xlsx-Sheet1-72h-GROUP
Genes (471): AAMP, AARSD1, ABHD12, ACAA2, ACIN1, ACO2, ACSL3, ACTB, ACTN4, ADAM9, ADI1, ADK, AGAP3, AGPAT3, AHCTF1, AIFM1, AIFM2, ALDH1A2, ALDH2, ALDH3A1, ALDH3A2, ALDH4A1, ALDH7A1, ALG5, ANP32B, ANXA1, ANXA3, ANXA4, ANXA6, ANXA8, APAF1, APMAP, ARG1, ARHGDIB, ARHGEF10, ASAP2, ASCC1, ASL, ASPH, ATAD1, ATL2, ATL3, ATP13A1, ATP1A1, ATP2A2, ATP5F1A, ATP5F1B, ATP6AP2, ATP6V1E1, ATXN10, AUH, BAK1, BCAP31, BCS1L, BMP1, BNIP3L, BPNT2, BSG, C12orf57, CALD1, CALR, CANX, CASC3, CAV1, CAVIN1, CBFB, CBR1, CBX3, CBX5, CCDC186, CCDC47, CCDC86, CCN1, CCN2, CDC26, CDCA3, CENPE, CERS2, CERS6, CHAF1A, CHMP2A, CHTOP, CIRBP, CKAP4, CLIC4, CLPP, CLPTM1, CLPTM1L, CLU, CMSS1, CNBP, COA7, COG6, COL4A1, COL4A2, COL5A1, COL7A1, COX15, COX5A, COX5B, CPNE3, CRK, CS, CSTF2, CTNNB1, CWC15, CYB5A, CYB5R3, CYC1, D2HGDH, DAB2, DAD1, DARS2, DDOST, DERA, DHFR, DLAT, DLD, DNAJC25, DNTTIP2, DPM1, DPY19L1, DPYSL2, DPYSL3, DUSP9, ECHDC1, EEF1D, EEF1G, EGFR, EIF1, EIF2B3, EIF3G, EIF4B, EIF4H, EMC1, EMC4, EMC7, EML3, ENO3, EPHX1, EPN2, ERMP1, ERN1, ESYT2, ETFA, ETFB, F5, FABP4, FADS3, FAF2, FAM162A, FAM3C, FBLN1, FEM1C, FIS1, FKBP11, FLNC, FN1, FNDC3B, GALK2, GALNT1, GALNT2, GANAB, GBA1, GCDH, GDI1, GJA1, GLG1, GLUD1, GMDS, GMPPA, GNAQ, GNB2, GNE, GNG5, GNS, GOLT1B, GORASP2, GOT1, GPD2, GSTM2, GSTM4, GTF2A1, GTF2F1, H1-0, H1-5, H4C8, HACD3, HACL2, HADHA, HAGH, HINT1, HIP1R, HM13, HMOX2, HNRNPUL2, HS2ST1, HSD17B8, HSPA5, HSPD1, IDH2, IDH3G, IDI1, IQSEC1, ITGB1, ITGB5, ITPR1, ITPR3, IVNS1ABP, JUND, KALRN, KDM5A, KIF15, KIF20A, KRI1, KRT78, LBR, LEMD3, LGALS3, LMAN1, LMAN2L, LMCD1, LOXL2, LPCAT3, LPGAT1, LRRC8A, LRRFIP1, LTV1, MAP4K5, MAPK3, MAX, MCU, MDH2, MID1, MINPP1, MIX23, MPDU1, MPP1, MRPL16, MRPL58, MT-CO3, MTCH2, MTDH, MTPN, MYDGF, MYL12A, MYL12B, MYO1C, NCAM1, NDUFS7, NEDD4, NEK7, NIBAN1, NIPSNAP2, NNT, NOL7, NQO1, NUCLEOLIN, NUFIP2, OAT, OCIAD1, OPTN, OSBPL8, OSMR, OSTC, OTUB1, P3H1, P4HB, PAK1, PALLD, PARP3, PBDC1, PCCA, PCCB, PCNP, PDAP1, PDCD10, PDCD6, PDIA3, PDIA4, PDIA6, PGRMC2, PHAX, PHF3, PITHD1, PLEKHM2, PLOD2, PLXNB2, PNPLA6, POFUT2, POLR2D, POMGNT1, POMP, POR, PPAN, PPIE, PPM1F, PPM1G, PPP3CA, PRDX1, PRDX2, PRDX3, PRKCA, PRMT1, PRUNE1, PTK7, PTMA, PWP1, PYCR2, PYCR3, PYM1, RAB10, RAB18, RAB1A, RAB2A, RAB4A, RAB6A, RABL3, RANBP1, RAP1B, RASA1, RBBP7, RBM17, RBM8A, REEP5, RER1, RHOG, RHOT2, RIOK1, RNH1, RPA3, RPF2, RPL13, RPL14, RPL15, RPL18, RPL27A, RPL28, RPL35, RPL4, RPL6, RPL7A, RPL7L1, RPN1, RPN2, RPS23, RPS6KA4, RPS8, RRS1, RSF1, RTN3, RTN4, RWDD1, S100A10, S100A11, SACM1L, SAFB, SAR1A, SAR1B, SCAF11, SDF2L1, SEC11A, SEC22B, SEC24D, SEC31A, SEC61A1, SEC63, SEL1L, SEPTIN5, SERPINE1, SETD7, SGPL1, SH3BGR, SHMT2, SLC12A2, SLC1A4, SLC25A1, SLC25A11, SLC25A22, SLC25A3, SLC25A4, SLC25A5, SLC27A4, SLC75A1, SMAD3, SMARCC1, SMPD4, SNUPN, SOD1, SPAG7, SPARC, SPCS3, SQOR, SRPRA, SRPRB, SRRM1, SRSF1, SRSF3, SRSF5, SSNA1, SSR1, SSR3, STRN, STT3A, STT3B, STX5, STXBP1, SUCLG1, SUMO2, SURF6, TAGLN2, TAPBP, TBL2, TCEA1, TES, TFR2, TGM2, THBS1, THOC3, TIMM10, TIMP2, TINAGL1, TLK2, TM9SF3, TM9SF4, TMCO1, TMED10, TMED5, TMED7, TMED9, TMEM165, TMEM245, TMEM43, TMPO, TMT1B, TMTC3, TMX1, TMX3, TMX4, TNRC6B, TOP2B, TOR1AIP1, TPM1, TRABD, TRIAP1, TRIM47, TUBGCP3, TUFM, TUSC3, TXNDC9, UBE2E1, UBR7, UHRF1, UPB1, UQCRC1, UQCRC2, UTP3, VAPA, VDAC1, VDAC2, VDAC3, VKORC1L1, WBP11, WFS1, WIPF1, YBX1, YBX3, ZCCHC3, ZCCHC8, ZMPSTE24, ZRANB2
